Paper: PMC9275755
Gene lists read by software from the paper's tables and supplementary files (Rummagene). Names were converted to human gene symbols, whatever the organism studied; row order is not kept.

Column: djac069.nxml--Gene
Caption: Risk estimates derived from the logistic regression analysis are presented in **Table 6**  Gene-specific risk of pancreatic ductal adenocarcinomaaCDKN2A (p16INK4a)ATMMSH2PALB2BRCA2BRCA1BRIP1NBNMSH6CHEK2
Genes (9): NBN, ATM, MSH2, MSH6, PALB2, BRIP1, BRCA1, BRCA2, CHEK2
